Source: Rummagene, which extracts columns of genes from supplementary tables. Genes are given as human symbols even where the study used another organism, and not in the table's order.

Genes (48): MXRA5, NNMT, ITIH5, BHLHE41, COL3A1, CMTM3, PLXND1, COL11A1, SPARC, INHBA, POSTN, TSPAN4, FAP, RAB31, FBLN1, GLI1, ISLR, COL1A2, AEBP1, MYLK, COL1A1, LUM, COL6A3, C1S, LRRC15, PMP22, COL5A1, DKK3, IGFBP7, MXRA8, SPON2, C1QTNF5, ANTXR1, COL12A1, THBS2, CTSK, LOXL1, CFHR1, COX7A1, HOPX, FBLN2, COL5A2, RAB34, SSPN, COL8A2, TAGLN, SERPINF1, C1R
Column: ijms-25-06003.nxml-Table_1-SYMBOL

Paper: PMC11172745
